Paper: PMC7396683
Gene lists read by software from the paper's tables and supplementary files (Rummagene). Names were converted to human gene symbols, whatever the organism studied; row order is not kept.

Column: v1.xml-Table_1-Unnamed_0; v1.xml-Table_2-Unnamed_0
Genes (18): LIF, CXCL9, VEGFA, IL13, IL5, IL15, IL4, CCL5, IL9, IL6, IL2, CCL2, IL3, IL10, CXCL10, CALCA, IL7, IL17A
